Paper: PMC6220269
Gene lists read by software from the paper's tables and supplementary files (Rummagene). Names were converted to human gene symbols, whatever the organism studied; row order is not kept.

Column: 41467_2018_7025_MOESM4_ESM.xlsx-Ring-Unnamed_1
Caption: scaffolding protein for modular CRL4 complexes which promote the ubiquitylation of a variety of substrates2**1**  Supplementary Data 1
Genes (66): LNX2, TRIM21, TRIM9, RNF170, MDM2, SH3RF2, PEX2, TRIM15, RNF20, RNF41, SYVN1, TRAF4, TRIM36, MKRN3, RNF138, TRIM67, MKRN1, MIB1, TRAF5, TRIM33, RNF40, RNF180, RAG1, RNF213, RNF114, TRIM56, TRIM45, PML, PCGF2, CBL, TRIM64B, TTC3, PCGF6, TRIM73, BARD1, RING1, TRIM46, TRIM65, DTX2, LNX1, TRIM27, SH3RF1, BRCA1, RNF166, PCGF1, MNAT1, ZMIZ1, BMI1, RAD18, RNF2, RNF125, PCGF5, TRIM3, TRIM25, ZEB2, RNF207, RNF146, SH3RF3, PCGF3, RNF216, MIB2, TRIM74, TOPORS, IRF2BP1, TRAF2, PIAS4

Column: 41467_2018_7025_MOESM4_ESM.xlsx-Single-Unnamed_1
Caption: scaffolding protein for modular CRL4 complexes which promote the ubiquitylation of a variety of substrates2**1**  Supplementary Data 1
Genes (8): ZBTB16, KCMF1, RANBP2, HSPA8, MKRN2, UBE3C, CRYAB, KAT2B
